Paper: PMC6151550
Source: Rummagene, which extracts columns of genes from supplementary tables. Genes are given as human symbols even where the study used another organism, and not in the table's order.

Column: molecules-22-01590.nxml--Enzyme
Caption: CYP2C19, CYP2D6, CYP2E1 and CYP3A2, respectively, using substrate cocktail incubation and tandem mass spectrometry (**Table 2**)  Selected reaction monitoring (SRM) parameters for the metabolites of ten cytochrome P450 and six uridine 5′-diphosphoglucuronosyltransferase probe substratesCYP1A2CYP2A6CYP2B6CYP2C8CYP2C9CYP2C19CYP2D6CYP2E1CYP2J2CYP3AUGT1A1UGT1A3UGT1A4UGT1A6UGT1A9UGT2B7
Genes (16): CYP1A2, CYP2A6, CYP2B6, CYP2C19, CYP2C8, CYP2C9, CYP2D6, CYP2E1, CYP2J2, CYP3A4, UGT1A1, UGT1A3, UGT1A4, UGT1A6, UGT1A9, UGT2B7
